Paper: PMC8927149
Source: Rummagene, which extracts columns of genes from supplementary tables. Genes are given as human symbols even where the study used another organism, and not in the table's order.

Column: 41419_2022_4666_MOESM8_ESM.xlsx-UP_CONCvsDNT_WT-2000-2020_QIAGEN_All_rights_reserved
Caption: Complete list of upstream regulators for each genotype from Ingenuity Analysis Pathway
Genes (1107): A2M AATF ABCA1 ABCB4 ABCD1 ABL1 ACACA ACACB ACOX1 ACP1 ACTL6A ACVRL1 ADA ADAM10 ADCYAP1 ADGRF5 ADIPOQ ADORA1 ADORA2A ADORA2B ADORA3 ADRA1A ADRA1B ADRA1D ADRB2 ADRB3 AFF4 AFP AGER AGPAT2 AGT AGTR1 AHR AIP AKAP5 AKIRIN2 AKT1 AKT2 ALB ALDH1A2 ALDH2 ALOX5 AMBP AMD1 ANGPT2 ANXA2 ANXA5 APAF1 APOA1 APOE APP AQP7 AR AREG ARG1 ARRB1 ASCL1 ASS1 ATF1 ATF2 ATF3 ATF4 ATF7 ATG16L1 ATIC ATM ATN1 ATOH7 ATP1A1 ATP2A1 ATP2A2 ATP7B ATP8A2 AURKB AXL AZGP1 B4GALNT1 BACH1 BAG1 BAG6 BAIAP2 BANP BARX2 BATF2 BAX BCAS2 BCL10 BCL11A BCL2 BCL2L1 BCL2L11 BCL6 BCL6B BDNF BHLHA15 BID BIRC5 BLVRA BMP2 BMP4 BMP6 BMP7 BMPR2 BRAF BRCA1 BRCA2 BRD2 BTC BTK BTRC C1QA C3 C5 CACNA1A CACNB4 CALCA CAMK4 CAMP CARTPT CASP3 CASZ1 CAT CBL CBX1 CBX2 CCL1 CCL11 CCL18 CCL2 CCL3 CCL5 CCN1 CCN5 CCND1 CCR1 CCR5 CCT5 CD14 CD160 CD28 CD2AP CD38 CD40 CD40LG CD44 CD5 CD9 CD99 CDC42 CDH1 CDH2 CDK9 CDKN1B CDKN2A CEBPA CEBPB CEBPD CEBPE CEBPG CERS2 CERS6 CETP CFB CFL1 CFTR CHADL CHD3 CHD4 CHEK1 CHI3L1 CHRM3 CHRNA3 CHRNA4 CHRNA7 CHRNB2 CHUK CIITA CIP2A CLDN7 CLTC CNOT6 CNOT6L CNOT7 CNTF COL18A1 COL1A2 CPE CREB1 CREB3 CREBBP CREM CRH CRTAP CRTC3 CRYAB CSF1 CSF1R CSF2 CSF2RA CSF2RB CSF3 CSNK2A1 CSTB CTCF CTF1 CTH CTNNB1 CTSG CTSS CX3CL1 CXCL12 CXCL13 CXCL2 CXCL8 CXCR4 CYB5R4 CYBA CYLD CYP1A1 CYP1B1 CYP3A4 CYP51A1 CYP7A1 DAB2IP DACH1 DAXX DBI DCN DDB1 DDB2 DDIT3 DDX17 DDX24 DDX5 DHPS DICER1 DIO2 DLX3 DMD DMP1 DNAJB4 DNAJC3 DNMT3A DNMT3B DNTTIP1 DPP10 DRD1 DRD2 DUSP1 DUSP4 DYRK1B DYSF EBF1 EBI3 ECSIT EDN1 EED EEF1A1 EEF1A2 EGF EGFR EGR1 EGR2 EGR3 EGR4 EHF EIF2A EIF2AK2 EIF2AK3 EIF2AK4 EIF4E EIF4EBP1 EIF4G2 ELAVL1 ELAVL3 ELAVL4 ELF4 ELK1 ELL ELN ELOA ELOVL2 ELOVL5 EOMES EP300 EPAS1 EPHB1 EPHB4 EPO EPOR ERBB2 ERBB3 ERBB4 ERBIN ERCC1 EREG ERG ERN1 ESR1 ESR2 ESRRA ETS1 ETS2 ETV3 ETV5 EZH2 EZR F2 F2R F2RL1 F3 F7 FA2H FADD FANCC FAS FASN FAT1 FBXO42 FBXW7 FCGR1A FDFT1 FES FEZF2 FFAR3 FGF1 FGF10 FGF13 FGF19 FGF2 FGF4 FGF7 FGFR1 FHIT FKBP1A FKBP8 FLT1 FLT3 FLT3LG FMR1 FN1 FOLR1 FOS FOSB FOSL1 FOSL2 FOXA1 FOXC1 FOXG1 FOXL2 FOXM1 FOXO1 FOXO3 FOXO4 FOXP1 FOXP3 FRMD6 FSHR FUT4 GABBR2 GABRA1 GADD45GIP1 GAL GALNS GAPDH GAS6 GAST GATA1 GATA3 GATA4 GCG GCLC GDF2 GDNF GFI1 GFI1B GH1 GHR GHRL GLI1 GLI2 GNA11 GNA12 GNA15 GNAI3 GNAQ GNAS GNB1 GNB2 GNE GNL3L GNRH1 GPD1 GPER1 GPR34 GPR37 GRB2 GRIN1 GRM2 GSK3B GSTP1 GTF3A H4C3 HDAC1 HDAC3 HDAC4 HDAC6 HES1 HEXIM1 HGF HIC1 HIF1A HIPK2 HIVEP3 HMG20B HMGA1 HMGB1 HNF1B HNF4A HNRNPAB HNRNPK HOXA1 HOXA10 HOXA3 HOXA5 HOXA7 HOXA9 HOXB13 HOXB4 HOXD10 HOXD3 HRAS HRG HSD11B1 HSD17B4 HSF4 HSP90AA1 HSPA9 HSPH1 HTT HUS1 ICMT ID2 ID3 IDO1 IFI30 IFNA2 IFNA4 IFNAR1 IFNB1 IFNE IFNG IFNL1 IFNLR1 IGF1 IGF1R IGF2 IGFBP2 IGFBP7 IKBKB IKBKE IKBKG IKZF1 IL10 IL10RA IL11 IL12A IL12B IL13 IL13RA2 IL15 IL17A IL17B IL18 IL19 IL1A IL1B IL1RN IL2 IL20 IL21 IL22 IL24 IL27 IL27RA IL2RA IL2RB IL2RG IL3 IL32 IL37 IL4 IL5 IL6 IL6R IL6ST IL7 IL7R IL9 IL9R ING1 ING2 INHA INS INSIG1 INSIG2 INSR IPMK IRAK3 IRAK4 IRF1 IRF4 IRF7 IRF8 IRS1 IRS2 ISL1 ITGA5 ITGB1 ITGB1BP1 ITK JAG1 JAG2 JAK1 JAK2 JUN JUNB JUND KAT5 KCND3 KCNIP1 KCNIP2 KCNIP3 KCNK9 KDM1A KDM2B KDM3A KDM5B KDR KHDRBS2 KIT KITLG KLB KLF11 KLF2 KLF3 KLF4 KLF5 KLF6 KMT2A KRAS KRIT1 KRT14 LAMA5 LCAT LCK LCN2 LDLR LEF1 LEP LEPR LGALS1 LHCGR LHX2 LIF LIMK1 LIPE LMNB1 LMO4 LONP1 LPIN1 LPL LRP1 LRPAP1 LYN MAGED1 MAP2K1 MAP2K3 MAP2K4 MAP2K6 MAP2K7 MAP3K1 MAP3K12 MAP3K5 MAP3K7 MAP3K8 MAPK1 MAPK14 MAPK15 MAPK3 MAPK7 MAPK8 MAPK8IP3 MAPK9 MAPKAPK2 MAPKAPK3 MAPT MATK MAX MAZ MBTPS1 MDM4 MECP2 MED1 MED13 MEF2C MEMO1 MET MFGE8 MFSD2A MIF MKNK1 MMP12 MMP2 MMP9 MNT MPZ MRTFA MRTFB MTA1 MTA2 MTF1 MTOR MTPN MUC1 MUCL1 MVP MXI1 MYB MYBL2 MYC MYCN MYD88 MYF5 MYOC MYOCD MYOD1 N4BP1 NAGLU NANOG NBN NCOA1 NCOR1 NCOR2 NCSTN NDP NELFB NEUROG1 NF2 NFASC NFATC1 NFATC2 NFATC3 NFE2L2 NFIC NFIL3 NFIX NFKB1 NFKB2 NFKBIA NFYA NGF NGFR NIBAN2 NKX2-1 NKX2-3 NKX3-1 NMNAT1 NOS2 NOTCH1 NOTCH3 NPAS4 NPC1 NPC1L1 NPC2 NPM1 NPPB NPSR1 NR0B2 NR1H2 NR1H3 NR1I2 NR1I3 NR2E1 NR3C1 NR3C2 NR4A1 NR5A2 NR6A1 NRAS NREP NRG1 NRIP1 NT5E NTF3 NTRK1 NTRK2 NTRK3 NUMB NUMBL NUPR1 OBP2B OBSCN OGA OLIG2 OLR1 OPRM1 ORMDL3 OSCAR OSM OSMR P2RY2 PADI2 PADI4 PAF1 PAK1 PARG PARP1 PARP9 PAX3 PAX6 PCBP2 PCDH11Y PCYT1A PDCD4 PDE3A PDE3B PDE4B PDE4D PDE5A PDE8A PDGFRA PDLIM2 PDPK1 PDX1 PDYN PEBP1 PELP1 PEX5L PFN1 PGR PHB2 PHF1 PHF21A PHLPP1 PI3 PIAS1 PIAS2 PIAS3 PIK3CA PIK3CG PIK3R1 PIM1 PKD1 PLA2G2D PLAG1 PLAT PLAUR PLG PLP1 PLSCR1 PMEPA1 PML PNPT1 PODXL POMC POR POSTN POU2AF1 POU2F1 POU2F2 POU3F2 POU4F1 PPARA PPARD PPARG PPARGC1A PPARGC1B PPM1B PPM1D PPP1CA PPP1R13B PPP1R13L PPP1R15A PPP2R2C PPP3CA PPP3CB PPP5C PRAG1 PRDM1 PRDM16 PRDM5 PRKAA1 PRKAA2 PRKACA PRKACB PRKCA PRKCB PRKCD PRKCE PRKCQ PRKCZ PRL PRLR PRNP PROCR PROKR1 PROX1 PRPF19 PSEN1 PSEN2 PSMD14 PTAFR PTBP1 PTEN PTGER3 PTGES PTGS2 PTH PTH1R PTHLH PTPA PTPN11 PTPN6 PTPRJ PTTG1 PTX3 PURA PYCARD RAC1 RAC2 RAD21 RAF1 RANBP9 RAPSN RARA RARB RARG RASSF1 RASSF3 RB1CC1 RBL2 RBM3 RBPJ RC3H1 RCOR2 REL RELA RELB REST RETN RETNLB REV1 RGS10 RGS2 RHO RHOC RHOH RIC3 RICTOR RIGI RIPK2 RLIM RNASE2 RNF139 RORA RORC RPL11 RPL22 RPS3 RPS6KA4 RPS6KA5 RPS6KB1 RTN4 RUNX1 RUNX2 RUNX3 RXRA RXRB S100A10 S100A8 S100A9 S100B SAFB SAMD4A SATB1 SATB2 SBDS SCAP SCARB1 SCD SCP2 SCUBE3 SDC1 SELENOS SERPINA4 SERPINE2 SETD2 SFN SGK1 SH3GLB1 SH3TC2 SHC1 SIN3A SIN3B SIRT1 SIRT2 SIRT6 SKI SLC13A1 SLC16A2 SLC16A3 SLC25A13 SLC39A4 SLC39A8 SLC6A4 SLC9A3 SLU7 SMAD1 SMAD2 SMAD3 SMAD4 SMAD5 SMAD7 SMARCA1 SMARCA4 SMARCD3 SNAI1 SNAI2 SNCA SND1 SNW1 SOAT1 SOCS1 SOCS3 SOCS6 SOD1 SOD2 SOX2 SOX4 SOX6 SOX9 SP1 SP3 SP4 SPDEF SPHK1 SPHK2 SPI1 SPIB SPP1 SPRED2 SPRY1 SPTAN1 SQSTM1 SRC SREBF1 SREBF2 SRF SRSF3 SSRP1 ST8SIA1 STAG1 STAT1 STAT3 STAT4 STAT5A STAT5B STAT6 STK11 STK3 STK4 STK40 STRAP SUPT16H SUV39H1 SUZ12 SYK SYVN1 TAB1 TAC1 TADA3 TAF4 TAF6 TAL1 TAOK2 TBP TBX2 TBX21 TBXT TCF3 TCL1A TCP1 TDG TDO2 TEAD4 TERT TET2 TFAP2A TFCP2 TFPI TFRC TGFA TGFB1 TGFBR1 TGFBR2 TGM2 THPO THRA THRB TICAM1 TIMP1 TLE1 TLR2 TLR3 TLR4 TLR7 TLR9 TLX1 TLX3 TNF TNFRSF10A TNFRSF1A TNFRSF1B TNFRSF21 TNFRSF8 TNFSF10 TNFSF11 TNFSF13B TNKS TOPBP1 TOR1A TP53 TP63 TP73 TRA TRADD TRAF1 TRAF7 TRB TREM1 TRH TRIB3 TRIM24 TRIM29 TRIM33 TRPV1 TSC1 TSC2 TSC22D3 TSLP TTN TWIST1 TWIST2 TXK TXN TXNIP TYROBP U2AF2 UACA UBA6 UBE3A UBQLN1 UCP1 UCP2 UGCG UIMC1 ULBP1 ULK1 USF1 USF2 USP22 VCAN VCP VDR VEGFA VEGFB VIP VTN WDTC1 WNT1 WNT3A WNT5A WT1 WWOX WWTR1 XDH XIAP XRCC5 YBX1 YWHAQ ZBTB16 ZBTB17 ZBTB33 ZC3H12A ZEB2 ZFP36 ZFP36L2 ZFYVE16 ZMIZ1 ZMIZ2 ZMPSTE24 ZNF106 ZNF148 ZNF217 ZNF350 ZNF451

Column: 41419_2022_4666_MOESM8_ESM.xlsx-UP_CONCvsDNT_Ddit3-2000-2020_QIAGEN_All_rights_reserved
Caption: Complete list of upstream regulators for each genotype from Ingenuity Analysis Pathway
Genes (717): A2M AATF ABCA1 ABCA7 ACACA ACACB ACLY ACOX1 ACVRL1 ADA ADAM10 ADCYAP1 ADIPOQ ADORA1 ADORA2A ADORA2B AGER AGPAT2 AGT AGTR1 AHR AIP AKT1 AKT2 ALB ALDH1A2 ALDH2 ANGPT2 ANXA2 ANXA5 APOE APP AR ARG1 ARRB1 ASCL1 ATF2 ATF3 ATF4 ATF7 ATIC ATM ATN1 ATOH1 ATOH7 ATP1A1 ATP2A2 ATP7B ATP8A2 AXIN1 BACH1 BAG1 BAG6 BAIAP2 BAX BCL11B BCL2 BCL2L1 BCL2L11 BCL6 BDNF BIRC5 BLVRA BMP6 BMP7 BMPR1A BMPR1B BMPR2 BRCA2 BRD2 BTK BTNL2 C5 CACNA1A CACNA1C CACNB4 CAMK4 CARTPT CASP1 CAT CAV1 CCL1 CCL5 CCN5 CCND1 CCR1 CCR5 CD24 CD38 CD40 CD44 CD5 CD9 CDC42 CDH1 CDK1 CDK5R1 CDKN1B CDX2 CEBPA CEBPB CEBPD CETP CFTR CHD4 CHMP2B CHRM4 CHRNA4 CHRNB2 CHUK CIP2A CLCA2 CLDN7 CLTC CNOT6 CNOT6L CNTF COL18A1 COL1A2 CPE CREB1 CREBBP CREM CRTAP CSF1 CSF1R CSF3 CSNK2A1 CTCF CTH CTNNB1 CTSG CTSS CX3CL1 CXCL8 CYB5R4 CYLD CYP1A1 CYP27A1 CYP3A4 CYP51A1 CYP7A1 DAB2IP DACH1 DAXX DBI DCX DDIT3 DICER1 DIO2 DLC1 DLG4 DMD DMP1 DNAJB6 DNAJC3 DNMT3A DNMT3B DRD2 DTNBP1 DUSP1 DUSP4 DYNLL1 DYSF EBF2 ECSIT EDN1 EFEMP1 EGF EGFR EGR1 EGR2 EHF EHHADH EIF2A EIF2AK2 EIF2AK3 EIF2AK4 EIF4G2 ELAVL3 ELAVL4 ELF4 ELK1 ELOA ELOVL2 EN1 EN2 EOMES EPAS1 EPHB1 EPHB2 EPHB4 EPO ERBB3 ERBB4 ERBIN ERCC1 ESR1 ESR2 ESRRA ETS1 ETS2 ETV4 ETV5 EXOC3L1 EZH2 F2 F2R F3 FA2H FAM3B FAS FASN FAT1 FBXO32 FDFT1 FEV FFAR3 FGF1 FGF10 FGF19 FGF2 FGF21 FGF4 FGF7 FGFR1 FGFR4 FH FHIT FLT1 FMO3 FMR1 FN1 FOLR1 FOS FOXG1 FOXL2 FOXO1 FOXO3 FOXO4 FOXP1 FRMD6 FSHB FSHR FUT4 GALNS GAST GATA4 GCG GCGR GDNF GFAP GH1 GHR GHRL GLI1 GLIS3 GNA12 GNA15 GNAQ GNAS GNB2 GNRH1 GPD1 GPER1 GRB2 GRIN1 GSK3B GSTP1 H3C6 HDAC1 HDAC3 HDAC4 HDAC6 HES1 HGF HIF1A HLX HMG20B HMGA1 HMGB1 HNF1B HNF4A HNRNPD HOXA10 HOXA7 HOXA9 HOXC8 HOXD10 HOXD3 HRAS HRG HSD11B1 HSD17B4 HSPA5 HTT IDH1 IDO1 IFI16 IFNAR1 IFNB1 IFNG IGF1 IGF2 IGFBP7 IKZF1 IL10 IL13 IL15 IL18 IL1A IL1B IL1RN IL2 IL21 IL24 IL3 IL4 IL5 IL6 IL6ST ING1 ING2 INHA INS INSIG1 INSIG2 INSR IRF8 IRS1 IRS2 ISL1 ITGB1 JAG1 JUN JUNB JUND KCNIP3 KCNK9 KDM1A KDM2B KDM3A KDM5B KDR KIT KITLG KLB KLF11 KLF17 KLF3 KLF4 KMT2A KRAS LCAT LCN2 LDLR LEF1 LEP LEPR LGALS1 LHCGR LHX2 LIF LMNB1 LONP1 LPIN1 LRPAP1 LTB4R2 LTBP1 MAGED1 MAP2K1 MAP2K4 MAP3K1 MAP3K12 MAP3K5 MAPK10 MAPK14 MAPK15 MAPK3 MAPK7 MAPK8 MAPK8IP3 MAPK9 MAPT MAX MBTPS1 MCAM MDM2 MDM4 MECP2 MEMO1 MET MFSD2A MKNK1 MLX MMP9 MPZ MRPS18B MSI1 MSTN MTA2 MTF1 MTOR MTPN MVP MXI1 MYB MYC MYCN MYD88 MYOC MYOD1 NAGLU NBN NCF1 NCOR1 NCOR2 NDRG1 NELFB NEUROD1 NFATC3 NFE2L2 NFIL3 NFKB2 NFYA NGF NGFR NKX2-1 NKX3-1 NOS2 NOX4 NPC1 NPC1L1 NPPB NR0B1 NR0B2 NR1H2 NR1H3 NR1I2 NR1I3 NR2E1 NR3C1 NR3C2 NR4A1 NR5A2 NR6A1 NRG1 NT5E NTF3 NTF4 NTRK2 NTRK3 NUPR1 OBP2B OBSCN OGA OSBPL8 OSCAR OSM OSMR OTX2 P2RX7 P2RY2 PADI4 PARG PARP1 PAX1 PAX5 PAX7 PCYT1A PDCD4 PDE3A PDE3B PDE4D PDE8A PDX1 PEX5L PFN1 PGR PHF21A PIAS1 PIAS2 PIK3CA PIK3CG PIK3R1 PLCD1 PLG PLSCR1 PMEPA1 PML PNPT1 POLR3G POMC PON1 POR POU2F2 POU4F1 POU4F2 PPARA PPARG PPARGC1A PPARGC1B PPM1A PPP1R13L PPP2R2C PPP3CA PPP3CB PPP5C PRDM16 PRDM8 PRKAA1 PRKAA2 PRKCA PRKCB PRKCD PRKCE PRKCQ PRKCZ PRL PRPF19 PSEN1 PSEN2 PTBP1 PTEN PTGS2 PTH PTH1R PTHLH PTPN11 PTX3 PURA RAF1 RANBP9 RARA RARB RARG RASSF1 RASSF10 RASSF3 RBPJ RCOR1 RCOR2 REST RETN RHO RHOC RIC3 RLIM RNASE2 RNF139 RORA RORC RPL11 RPL22 RPS3 RPS6KA4 RPS6KA5 RPS6KB1 RTN4 RUNX1 RUNX3 RUVBL1 RXRA RXRB S100A10 S100A8 S100A9 S100B S1PR2 SAFB SBDS SCAP SCARB1 SCD SCGB3A2 SCP2 SCUBE3 SCX SEL1L SELP SERPINA3 SFRP1 SGK1 SH3TC2 SHH SIN3A SIRT1 SIRT2 SIRT6 SKI SLC13A1 SLC16A2 SLC25A13 SLC39A4 SLC6A4 SLU7 SMAD3 SMAD4 SMARCA4 SMARCD3 SMYD3 SNCA SNW1 SOAT1 SOCS1 SOCS3 SOD1 SOX2 SOX4 SP1 SP100 SP3 SP7 SPDEF SPHK1 SPP1 SPRED2 SPTAN1 SRC SREBF1 SREBF2 SRSF3 SRSF6 ST8SIA1 ST8SIA2 ST8SIA4 STAT1 STAT3 STAT5A STAT5B STAT6 STK11 STRAP SUB1 SUV39H1 SUZ12 SYVN1 TAB1 TAC1 TACR1 TAF4 TAF6 TAS1R3 TBX2 TBXT TCL1A TDO2 TERT TET2 TFPI TFRC TGFA TGFB1 TGFB1I1 TGFBR1 TGFBR2 TGM2 THRA TIMP1 TLE1 TLR2 TLR3 TLR9 TLX3 TMSB4X TNF TNFRSF1A TNFRSF1B TNFSF11 TNFSF13B TOP1 TOPBP1 TOR1A TP53 TP73 TRADD TRAP1 TREM1 TRH TRIB3 TRIM24 TRIM29 TRIM33 TSC2 TWIST1 TWIST2 UBE3A UCP1 ULK1 USF1 USF2 VCAN VDR VEGFA VEGFB VTN WDTC1 WNT1 WNT3A WT1 WWC1 WWTR1 XDH XIAP YBX1 YY1 ZBTB16 ZDHHC2 ZFP36 ZFP36L2 ZFYVE16 ZMIZ2 ZMPSTE24 ZNF106 ZNF217 ZNF451 ZNF536

Column: 41419_2022_4666_MOESM8_ESM.xlsx-UP_CONCvsDNT_Jun-2000-2020_QIAGEN_All_rights_reserved
Caption: Complete list of upstream regulators for each genotype from Ingenuity Analysis Pathway
Genes (545): AATF ABCA1 ACOX1 ACTL6A ACVR2B ACVRL1 ADA ADCY6 ADORA2A ADRA1A ADRA1B ADRA1D ADRB3 AFP AGER AGT AKT1 ALB ALDH2 ALOX5 ANGPT2 ANXA2 APOE APP AR ARG1 ARMC10 ATF1 ATF2 ATF3 ATF4 ATIC ATM ATN1 ATOH7 ATP7B AURKA AURKB BACH1 BAG6 BANP BAX BCAR1 BCAS2 BCL2 BCL2L12 BDNF BID BLVRA BMP6 BMPR1B BORCS8-MEF2B BRCA2 BRD2 BRIP1 BTK CA4 CABLES1 CACNG8 CALR CAMK4 CARM1 CASP3 CASZ1 CCDC8 CCDC88B CCN5 CCNI CCT5 CD163 CD24 CD38 CD44 CD99 CDH2 CDK1 CDT1 CDX2 CEBPA CEBPB CEBPD CEBPG CELA2A CERS2 CERS6 CFTR CHD4 CHKA CHRM1 CHRM2 CHRM3 CHRM4 CLTA CLTB CNGA3 CNPY2 COL1A1 CPE CRABP1 CREB1 CREB3L1 CREBBP CREM CSF1 CSF1R CSF3 CTBP1 CTBP2 CTH CTNNBIP1 CTSG CTSZ CXXC1 CYB5R4 CYFIP1 CYP27B1 CYP51A1 CYP7A1 DAB2IP DACH1 DDB1 DDB2 DDIT3 DDX17 DDX24 DDX5 DHX8 DICER1 DKK2 DMP1 DMTF1 DNAJB6 DNAJC3 DNASE1L3 DRD1 DRD2 DTX1 DUSP1 DUSP5 EBF2 EBF4 EGF EGFR EGR1 EGR4 EHF EHMT2 EID2 EIF2A EIF2AK2 EIF2AK3 EIF2AK4 EIF4G2 ELAC2 ELAVL1 ELK1 ELK3 ELK4 ELOA EN1 EP300 EPAS1 EPHB1 EPHB2 EPO ERBB4 ERN1 ERVW-1 ESR1 ESR2 ESRRA ESRRG ETS1 ETS2 ETV6 F2 FANCA FANK1 FBXL12 FBXL17 FECH FFAR3 FGF1 FGF2 FGFR1 FH FHIT FKBPL FLT1 FMR1 FOXO4 FRMD6 FSHR FXYD1 GABBR2 GADD45A GADD45GIP1 GC GDF2 GDNF GFM1 GH1 GHRL GJD2 GLI1 GNA15 GNAS GNB1 GNB2 GNE GNRH1 GPER1 GPNMB GPRC6A GPX4 GRB2 GSK3B GSTK1 GSTP1 H3C6 HDAC1 HDAC3 HDAC4 HDAC7 HDLBP HERPUD1 HES1 HES6 HHIP HIC1 HIF1A HIPK2 HLX HMGA1 HNRNPD HOXC8 HOXD3 HP HPGD HRAS HRG HSD11B1 HSPA9 HTT ICMT ID4 IDH1 IDO1 IFI16 IFITM3 IFNA2 IFNG IFNL1 IGF1 IGF2 IGFBP7 IL10 IL10RA IL13 IL18 IL1A IL1B IL2 IL20 IL3 IL36G IL5 IL6 IL6ST ING1 ING3 INS INSIG1 INSIG2 INSR IQCB1 IRS1 IRX5 ISL1 JADE1 JAKMIP1 JDP2 JMJD1C JUN JUNB KCNK9 KDM2B KDM4D KDM5B KLB KLF1 KLF11 KLF16 KMT2A KRAS L1CAM LATS2 LCOR LDLR LIF LIN28A LMNB1 LRP1 MAG MAGED1 MAN2C1 MAP2K1 MAP2K4 MAP2K6 MAP3K1 MAP3K12 MAP3K5 MAPK1 MAPK15 MAPK3 MAPK8 MAPK8IP3 MAPK9 MAPT MAT2A MAX MBTPS1 MC3R MED15 MEMO1 MFSD2A MMP1 MMP9 MPZ MRGPRX1 MSI1 MTA2 MTOR MTPN MVP MXI1 MYC MYF5 MYO5A MYOC N4BP2L2 NCOA2 NCOA4 NCOR2 NELFB NEU3 NF2 NFATC1 NFATC3 NFE2L2 NGF NGFR NOS1 NOS2 NPC1 NPPA NPPB NR0B2 NR1H3 NR2E1 NR3C2 NRF1 NRG1 NRN1 NTF3 NTF4 NTRK2 NUP98 OGA PADI4 PARP1 PAX1 PAX3 PBRM1 PCLAF PCSK4 PDE8A PDGFB PDLIM2 PDX1 PEX2 PEX5L PF4 PHF1 PIAS2 PLCB4 PLG PMEPA1 PNN PON1 PON2 POR POU2F1 POU2F2 POU4F1 POU4F2 PPARA PPARGC1A PPARGC1B PPM1A PPP1CA PPP1R13B PPP1R13L PPP2R2C PRKAA1 PRKAA2 PRKCA PRKCB PRKCD PRKCE PRKCZ PRR7 PRSS1 PSEN1 PSMA7 PTH1R PTHLH PTPN11 PURA RAB22A RABGEF1 RAD54L2 RAF1 RANBP9 RAPGEF3 RAPGEF4 RARA RARG RASSF3 RASSF6 RCOR1 RCOR2 REST RET RETN REV1 RHOC RNF7 RORA RORC RPL22 RPS6KA2 RPS6KB1 RTN4 RUNX3 RUVBL1 RXRA RYR3 S100A11 S100B SATB1 SBDS SCAP SCGN SCX SH3TC2 SHC1 SIN3A SLC13A1 SLC16A2 SLCO1B3 SLK SMAD1 SMAD3 SMARCC1 SMYD3 SNCA SOCS3 SOD1 SOD2 SOX11 SOX12 SOX4 SP1 SP3 SPHK1 SPI1 SPP1 SPTAN1 SRCAP SREBF1 SREBF2 SRF SSRP1 STMN1 SUPT16H SUV39H1 TAB1 TAC1 TAF6 TAF7L TAL1 TAS1R3 TBX2 TCF21 TCF3 TCF4 TCF7L1 TCP1 TDO2 TEK TENM1 TERT TFRC TGFB1 TGFBR2 THRA TICAM2 TLE1 TMPRSS4 TNF TNFSF11 TNFSF12 TOP1 TOPBP1 TOR1A TP73 TREM1 TRIB3 TRPM3 TSC2 TSC22D3 TUG1 TWIST1 U2AF2 UACA UBA6 UBE2E1 UBE3A UBR5 UCP1 UGCG UIMC1 USP12 VDR VEGFB WDR13 WNT1 WNT16 WNT3A WT1 ZBTB17 ZBTB5 ZBTB7C ZBTB8A

Column: 41419_2022_4666_MOESM8_ESM.xlsx-UP_CONCvsDNT_Ddit3_Jun-2000-2020_QIAGEN_All_rights_reserved
Caption: Complete list of upstream regulators for each genotype from Ingenuity Analysis Pathway
Genes (553): ACER3 ACVR2B ACVRL1 ADA ADCY6 ADIPOR1 ADORA2A ADORA2B AFP AGER AGT AIP AKAP5 ALDH2 ALDH3A1 ALOX15 ALOX5 ALPL ANGPT2 ANXA5 APOA1 APOE APP AR ARMC10 ARRB1 ARX ATF1 ATF2 ATF3 ATF4 ATN1 ATOH7 ATP7B ATP8A2 AURKB AXIN1 AZGP1 BACH1 BAX BCAR1 BDNF BECN1 BLM BMP2 BMP6 BMPR2 BOC BRF1 BRIP1 BTG2 BUB3 C5 CABLES1 CACNA1A CALR CAMP CAPN3 CASZ1 CCKAR CCL11 CCL3 CCN5 CCNI CCR1 CCT5 CD163 CD244 CD38 CD44 CD9 CD99 CDCA2 CDH2 CDKN1B CDT1 CDX2 CEBPA CELA2A CFP CGGBP1 CHD4 CHKA CHRM2 CHRM3 CHRM4 CHRNA4 CHRNA7 CLEC2D COL1A1 COMMD5 COMMD9 CRABP1 CREB1 CREB3L1 CREBBP CREM CRTAP CSF1 CSF1R CTBP2 CTLA4 CTNNBIP1 CTSG CTSZ CXCL5 CXCR4 CXXC1 CYBA CYP26B1 CYP27B1 CYP3A4 CYP7A1 DAB2IP DACH1 DDB2 DDIT3 DDT DDX24 DHX8 DICER1 DKK2 DMD DMP1 DNAJB6 DNAJC3 DNASE1L3 DRD1 DUOX2 DUSP1 DUSP5 EBF2 EBF4 ECSIT EDN3 EGF EGR1 EHF EHMT1 EHMT2 EID2 EIF2A EIF2AK2 EIF2AK3 EIF2AK4 EIF4E EIF4G2 ELAC2 ELAVL1 ELK1 ELK3 ELOA EN1 EP300 EPAS1 EPHB2 ERBB4 ERVW-1 ESR1 ESR2 ESRRA ESRRG ETS1 ETS2 EZH2 F2 F2R FAM3B FANCA FANCD2 FAS FBXL12 FBXL17 FBXO25 FFAR3 FGF1 FGF19 FGF2 FH FKBP1A FKBPL FLT1 FMR1 FN1 FOS FOXA1 FOXL2 FOXO4 FRMD6 FSHB FSHR FXYD1 FYB1 GADD45G GALR2 GC GDNF GFRA2 GH1 GLI1 GMFG GNA15 GNG7 GNRH1 GPNMB GPR34 GPRC6A GPX4 GRB2 H3-4 H3C6 HAS3 HDAC1 HDAC3 HDAC4 HDAC7 HES1 HES6 HGF HIC1 HIF1A HOXA5 HOXC8 HOXD3 HP HPGD HPX HRAS HRG HSD11B1 HSPA9 HTT IDO1 IFIH1 IFITM3 IFNAR1 IFNE IFNG IFNL1 IGF1 IGFBP7 IL10 IL13 IL17B IL18 IL1A IL1B IL1RN IL22 IL22RA1 IL36G IL36R IL5 IL6 IL6ST ING1 ING2 ING3 ING5 INSIG1 INSIG2 INSR IRF8 IRS1 IRX5 ISL1 IVNS1ABP JADE1 JAG2 JAKMIP1 JMJD1C JUN JUNB KCNK9 KDM2B KDM4D KDM5B KHDRBS2 KIDINS220 KLB KLF11 KLF16 KLF9 KMT2A L1CAM LEPR LGALS8 LIF LIPE LMO4 LPIN1 LTF LYN MAGEA4 MAP2K1 MAP2K4 MAP3K1 MAP3K5 MAP3K8 MAPK1 MAPK8 MAPK9 MAPT MAT1A MAT2A MAT2B MBTPS1 MC3R MDM4 MECP2 MEMO1 MET MFSD2A MICU1 MMP1 MMP9 MOV10L1 MRGPRX1 MSI1 MSRA MUC1 MXI1 MYC MYF5 MYO5A MYOC MYOG N4BP2L2 NAB2 NASP NCF2 NCOA2 NCOR2 NEFH NEFL NELFB NF2 NFASC NFE2L2 NFIC NFKB2 NGF NOC2L NOP58 NOXO1 NPPA NPPB NPS NR0B2 NR1I3 NR2E1 NR3C1 NR3C2 NRAS NREP NRF1 NRG1 NRG2 NRN1 NSA2 NTF3 NTF4 NTRK1 NTRK2 NUCLEOLIN NUP98 OGA OLR1 ONECUT1 OSCAR OSM PAK1 PARG PAX1 PBRM1 PCBP4 PCGF2 PCLAF PCSK4 PDE10A PDGFB PDLIM2 PDX1 PES1 PEX2 PEX5L PHF1 PIK3CG PIKFYVE PIN1 PKD2 PLA2G2D PLG PLP1 POFUT1 POLDIP3 PON1 POR POU2F2 POU4F1 POU4F2 POU4F3 PPARA PPARG PPARGC1A PPARGC1B PPM1A PPM1D PPP1R13L PPP2CA PPP2R2C PRKAR2A PRKCA PRKCB PRKCD PRKCE PRKCZ PRTN3 PSEN1 PTCRA PTGDR2 PTH1R PTPN11 PURA RAB22A RABGEF1 RAC1 RACGAP1 RAF1 RARA RARB RASSF1 RCOR1 RCOR2 REST RETN RHOC RNF126 RNF144B RPL22 RPS6KA2 RPS6KB1 RTN4 RUNX3 RXRA RYR3 S100A11 S100A4 S100B SALL2 SATB1 SBDS SCAP SCGN SELPLG SERPIND1 SH3TC2 SHC1 SIRT2 SLC12A2 SLC16A2 SLC20A2 SLC29A1 SLC6A12 SLU7 SMAD1 SMYD2 SNCA SOCS3 SOD1 SOD2 SOX12 SOX6 SP1 SP100 SP3 SPI1 SPP1 SPTAN1 SQSTM1 SRCAP SREBF1 SREBF2 SRF SSRP1 STMN1 STX6 SUPT16H SUZ12 SYNM TAC1 TADA3 TAOK2 TAS1R3 TCF21 TCL1A TDO2 TEK TENM1 TFRC TGFB1 TGFBR2 TLE1 TLR4 TLR7 TM7SF2 TMPRSS4 TNF TNFRSF1A TNFRSF9 TNFSF11 TNFSF12 TOP3A TOR1A TP73 TREM1 TRIB3 TRPA1 TRPM3 TRPV5 TSC2 TSPYL2 TUBB1 TWIST1 TXN TYROBP UBE2E1 UCP1 ULBP1 ULK4 USP42 VCAN VEGFA VEGFB VHL VTN WDR13 WDR82 WNT1 WNT16 WT1 XIAP YEATS4 ZBTB49 ZBTB5 ZBTB7C ZBTB8A ZFYVE16 ZNF148 ZNF217 ZNF346 ZNF451 ZXDC
